Paper: PMC11462755
Gene lists read by software from the paper's tables and supplementary files (Rummagene). Names were converted to human gene symbols, whatever the organism studied; row order is not kept.

Column: 13045_2024_1610_MOESM8_ESM.xls-TF_gene_co-occur_peaks_gained-Term
Genes (1713): DSP ZKSCAN1 HOPX POU4F1 ZNF775 VEZF1 ZNF688 ZC3H6 TPRX1 LCORL ZNF34 ERG ZNF669 ZNF189 ZNF16 RBPJL MYSM1 NFYC SOX13 TRIM23 POU2F1 NFATC3 ZNF121 ZFHX3 BDP1 TBX20 ZNF300 ZNF750 TCF24 CARHSP1 PLXNB2 ZNF18 HIF1A HES3 GABPB1 ZSCAN21 GATA1 RUNX3 EGR1 HOXC9 TCF4 ZNF148 TFAP2A FGD1 EZH2 ZNF385B ZNF37A NANOG TEAD2 ZNF385C ZNF324 ZNF586 MBD4 LBX1 ETV5 ZBTB17 FOXA2 GTF2F1 GSC2 HHEX EWSR1 ZIC1 SSRP1 ZC3H11A GATA5 ISL2 NEUROD6 TFCP2L1 MSX2 EEA1 TCF20 ZNF787 RGS7 HMX2 SNAI1 SPDEF ZNF425 H1-5 CREB3 TCEAL8 HSF2 E2F2 SIX5 PRDM2 SP3 LHX4 CUX1 RFX7 EMX1 TFAP2B HOXD8 OTX2 GABPA UBR4 ZNF592 IRX3 ZNF33A ZNF749 ZNF81 ZNF529 TFDP1 ZNF304 THAP8 ZNF786 RELL2 PDS5B POLR2L ZNF578 ZBTB11 ZNF224 MGMT HMG20B DACH2 FOXR2 LARP7 TSC22D3 ZNF605 PLXNC1 MINK1 ZNF746 ZNF556 FOXJ3 ZNF789 BARX2 FOXD4 PAX5 ZNF41 ZHX2 NEUROD2 DPRX ZNF267 ZNF581 NR1I3 ZNF195 RNF125 FOXN4 PRDM8 ETS2 TBX21 ZNF385A LGR4 PARP12 KNTC1 ZNF462 CENPB SHOX2 HMG20A HOXD10 SRCAP TCF15 RAX HOXA1 TFEC ZNF507 ZBTB44 ZNF417 ZSCAN1 ATF7 IRF7 TFAP2E MBNL1 ZNF75D HSF4 ZNF607 ZIC4 ZNF764 PRDM9 TEF ZNF208 RHOXF1 MXD3 ZNF85 ZNF618 DUSP12 CUL3 TFCP2 THAP4 BOLA3 EXOC2 HBP1 ZNF707 CPSF4L TSC22D2 EVX2 CHD6 ID4 HOXD12 ZNF253 ZNF804B ZNF501 RELB TERF1 NEUROD1 ANKZF1 NEUROG1 FARSB FOXJ2 COPS2 MYT1 KLF17 BARHL2 CEBPE TCF12 ZNF93 WT1 SMAD4 PREB ZNF830 OLIG2 HIVEP3 ZFHX2 ZNF223 PSMD11 SALL2 ARGFX HP1BP3 ISL1 ZNF773 ZNF337 ZNF12 ELK3 FOXN3 ZNF215 KLF4 NR5A1 NFX1 ZNF19 VSX1 ZNF268 ZNF587 HLX MNT LIN28B PLXND1 DLX5 RAG1 HES5 PROX2 NR2C1 TP73 ZNF654 JDP2 HOXD13 ELF3 ZNF333 ZMAT4 ZNF793 ZNF91 PAX1 LARP6 ZNF622 MYNN NFAT5 TUT7 ZNF560 FLI1 ADNP2 NCOR1 TERF2IP ZNF548 NCOA3 ZNF552 FOXJ1 ZNF318 GLIS3 MEF2A GFI1 BCL6B KIAA1549 LEUTX PMS1 ZNF234 ZNF574 ZNF280A ZNF624 PPP2R3B ZNF316 DVL1 ZNF490 ETS1 CUL2 ZZZ3 GBX1 TRERF1 ZXDA ZNF491 PRDM14 ZNF778 ZNF627 PATZ1 ZNF366 DMTF1 TFAM TIGD6 SIX4 SMARCA1 BRPF1 ZNF536 CSDE1 ZNF511 FOXD4L6 DNAJC1 CREB3L2 NRL RARA BCLAF1 ZNF563 SOX4 POLE4 ZNF438 HOXC12 ZNF140 USF1 PBX3 MEF2B ZNF740 DMAP1 MXD1 SKIL NEUROG3 ZNF286A ZNF334 SSH2 ZNF69 TBX22 ZNF628 HOXC5 DEK MAZ ZNF83 TFDP3 TSHZ2 STAT4 ETV3 CUL1 SP100 ZNF616 DZIP1L ARID3A TAL2 PHF20 BNC2 PRDM1 HOXB8 RFX4 ZSCAN22 ZNF24 SOX10 ZNF181 ZNF254 ATOH7 ZNF615 ZNF202 ZBTB45 DNAJC2 ZNF625 ZBTB7B ZNF385D BAZ2B ZNF280C SOX14 XBP1 PAX4 TFEB CREB1 ST18 ZNF319 ZNF347 ZNF697 CHRAC1 ZNF664 ZNF133 ZBP1 RNF138 ZFR2 MSX1 FIGLA TBX15 SPIB GATAD2A ZNF821 NR2C2 ZNF577 U2AF1L4 MAX ZNF426 PITX2 TSC22D1 ETV2 HDX CUL4A ZNF107 TBX1 ZNF540 POU6F1 DDIT3 HES4 EBF3 DEPDC5 JRKL MEIS2 ZNF527 LHX9 ZRSR2 FOXO4 ASCL3 GATAD1 E2F4 SP1 FOXL1 RNF113A HMGB2 ZHX3 FOXK2 ZBTB37 ZNF287 NOBOX POU2F2 STAT6 ZNF875 ZNF468 INSM2 FAM170A BATF2 TUT1 ZNF544 SNAI3 NFE2 HEY2 ZNF648 CAMTA2 FOXI2 RAPGEF4 POU3F4 ZNF562 ZBTB3 FOXD2 RFX5 ZNF674 SP140 PLXNB3 FOXA3 UBE2K HOXC4 SOX15 HOXD4 THAP9 DNAJC21 FOXF1 EPAS1 PKNOX2 ZBTB6 E2F1 ZNF692 ZNF528 ARID5B FOXM1 SOX17 GRHL2 MEOX1 NUP42 ZNF573 ZXDB KIN TP53 KRABD5 LBX2 FOXO3 ZNF345 NFE2L3 HOXA13 GTF2IRD2 YBX1 FBN1 TRIM32 ZNF699 GSC PLXNB1 MAFA POU3F3 ZNF621 ZNF791 FOXB1 HELT ZKSCAN3 ZNF799 ZNF114 NFYB STAT5A DMC1 ZNF71 SUZ12 AHDC1 SLC39A10 PBRM1 SOX7 CASZ1 CSDC2 ZBTB25 SALL1 SPI1 PHB2 NEUROD4 DBX2 NFXL1 HNF4G LEF1 ZFP1 AKAP8 TOX2 ZNF451 FOXP4 BRD9 ZNF519 VAX1 ZNF687 TGIF1 ZNF710 TIPARP ZNF461 ZC3H4 TOX4 THAP11 ZNF708 SMARCE1 SOX18 ZNF235 EVX1 YBX2 ELK4 ZBTB32 ZNF672 RXRB MEOX2 MKX ZNF70 ZNF738 RBM6 ZFYVE26 PLEK2 ZNF7 TUT4 ESR1 ZNF436 RFX1 NPAS3 TIGD7 FOXS1 MBNL3 PHOX2A REPIN1 ZNF765 OTP SMAD1 ZNF92 RC3H1 ZNF513 ZFAT ZNF679 SOX2 ZNF561 ZNF283 ZNF638 ONECUT3 ZNF35 POU3F2 FIZ1 EIF3K NR5A2 DZIP1 CIZ1 ASCL4 IRF5 ZBTB7A TCF25 ZNF706 MTA1 ZNF774 IRF9 YY1 ZNF790 MSC ZNF212 ZFP2 GATA6 GMEB1 ZHX1 CEBPZ ZFX FOXL2 ADNP ZNF174 DUS3L MBD2 RNF113B FEV HNF1A TLX2 ZNF8 ZBTB12 SOX1 HOXC11 ATF2 GRHL1 ZNF239 ZNF658 PPARD SMAD9 ZNF45 ZNF169 INSM1 ZC3H7B LARP1 ZNF454 ZIM3 PLXNA2 HOXA7 ZNF444 TRPS1 PDX1 BCL11A DPF1 HAND2 ZNF205 EOMES EBF4 TBX18 GATA2 ZMAT2 VPS72 ZNF771 ZNF25 SP4 UBP1 RGS11 PRDM16 ZBTB4 NR1D2 ZNF530 LCOR CASP8AP2 GLIS1 TFAP4 ZNF439 ZFR ESRRA ZNF408 HIF3A ZSCAN29 EN1 CXXC1 PGR ZNF391 ONECUT1 KLF14 HOXA3 PKHD1 ZNF761 HOXB13 ZNF649 RFX2 FOXO1 NFIL3 NEUROG2 ZNF354A AHR KLF11 FOXB2 HOXC8 HES7 ZNF599 NR4A2 ZNF384 HMGB4 NR1H4 ZNF716 ZNF99 ZNF101 FAM171B ZNF611 RFX6 ZNF219 ALX1 ZNF701 KLF10 ZSCAN23 ZNF165 PRMT3 TGIF2 PLAG1 ZBTB22 PAX8 ATOH1 NFIX ATOH8 ZFP36 SOX30 CTCF ZNF521 ZNF567 ZXDC RNF114 LMX1B ZSCAN12 TIGD3 ATF5 NR3C1 ETV4 GLI3 ZNF433 ZNF273 ZNF639 SCML4 MITF E2F3 RFXANK GATA3 NR6A1 KLF9 RHOXF2 FOSL2 PRDM4 ZNF292 ZNF474 ZBTB33 NR1H2 SATB2 ZNF644 ZNF230 ZNF48 IRF2 ZNF526 AKNA EMX2 ZNF783 ZNF609 ZC3H8 ZNF26 HOXA10 STAT3 HOXC10 TSC22D4 NHLH1 IRF6 ZNF670 NFE2L1 MZF1 BSX ZNF565 ZBTB20 ZNF514 MIER3 TBX10 GLIS2 ZBED1 THAP6 NUFIP1 ZIC3 DMRTC2 RGS6 TIGD4 ZNF197 STAT1 NR1H3 DLX3 TCF7L2 BCL11B HOXD11 DMRTB1 GTF3A ZNF500 GON4L IRX6 ASCL2 RAX2 ZMAT1 HMBOX1 MYB HES2 AFF3 MYCN NR1D1 MBNL2 BPNT1 HOXC13 ZNF440 ZNF839 ANAPC2 ZBTB5 SMARCC2 MST1R ZEB2 ZNF684 PPP1R13L TSHZ1 ESX1 ZNF646 ZNF207 ZFP90 ZNF559 TP63 RAPGEF3 SCRT1 IKZF3 SRF MATR3 GRHL3 PAWR PBX1 H1-8 STAT2 CHD2 H1-2 ZNF800 ZNF606 ISX BARHL1 CREB3L4 FBXO41 ZNF250 ZNF57 AR ZNF488 RXRA ZSCAN5A ZBTB2 REL LHX2 USP39 TOX3 KLF8 TGIF2LX ZNF383 PAX3 ETV1 ZNF44 ZNF827 ELF4 ZNF711 SOX8 MNX1 ZNF341 ZIK1 SOHLH2 HOXB9 ZNF619 ZDHHC19 ZFP62 AKAP8L HOXD1 ZNF473 HNF4A ZBTB35 ZNF274 ZNF214 KLF12 BAZ2A ZNF579 ESRRB DEAF1 ZNF668 SREBF2 HES1 ZC3H14 NFIA ZSCAN5C DLX4 POGZ ZNF75A ZNF665 MESP1 NKRF POU5F1 ZNF284 ZNF280D MLXIP ZNF589 ZNF394 ZNF446 MEF2D PRDM12 ZIC2 DMRT1 AFF1 HNF1B ZNF595 POU3F1 ZNF43 ZNF276 H1-0 HOXA4 NR2F6 ZNF550 GPATCH8 ZNF443 UNCX RXRG RCOR2 RBM22 ZNF582 GLI1 BARX1 ZNF32 ZNF445 ADAMTS19 NR4A3 ZNF431 MAF MLLT3 RBAK EN2 FOXF2 TBX5 HESX1 ZBTB47 ZNF671 SLC4A10 DRGX SALL3 CLOCK CHD9 CREB3L3 HOMEZ SMAD2 PRRX2 NPAS2 ETV7 ZFP41 ZC3H15 ZNF175 ZFP37 ARX GRM6 ZBED3 RORA KLF5 ZNF226 ZNF221 MLXIPL HOXB3 ZNF33B ZFP3 ZNF142 TFAP2C RUNX2 ZGPAT APTX POU4F3 ZNF845 TAL1 ZNF518A ZNF398 ETV6 CDX1 TIGD5 TCF23 ALX4 ZSCAN18 PITX3 ZNF572 BNC1 PPARG ZNF404 ZBTB48 ZNF280B ZIM2 LARP4 CBX2 ZNF517 TIGD2 IRX2 CPSF4 ZNF516 BMP2 MIXL1 ZNF768 IKZF2 KLF6 JUN ZNF331 HMGA1 DHX34 ZKSCAN4 RELA E2F7 MESP2 BATF PRDM5 ZNF541 NOC3L KCMF1 ZNF382 ASH1L MYBL2 CREM ZNF689 MIER2 ZFPM2 ZNF365 OSR2 ZNF441 FOXP1 ZNF302 ZNF571 SLC2A4RG RCOR3 SNAI2 ZNF554 MTA2 SIX1 PRR12 ZNF709 MXI1 PBX4 SEMA4A ZBTB10 SOX21 FOXA1 ZBTB39 TCF19 ZNF407 ZFP82 RPA4 ZNF600 ZNF141 RNASE2 RBM10 ETV3L ZNF626 PKNOX1 DEPDC4 ATMIN IRF3 NR0B2 ARNT DBX1 ZNF80 MYC ZNF138 KLF2 POU1F1 ESRRG THAP1 ZFP28 RREB1 DVL3 NCOR2 ZNF480 KLF1 IKZF5 ADAMTS17 GSX1 ZNF576 ZNF471 ZNF423 MACF1 ZNF264 FOSB ZNF547 ZNF564 ZNF84 GTF2H2 ZNF419 ZNF585A ZNF367 ZNF583 ZNF354B ZNF770 LYL1 BMAL2 HOXB7 REST TCF3 SEBOX ZNF487 ZBTB26 TUB ZNF117 NR2F1 HOXA9 ZSCAN20 NR1I2 TSHZ3 ZDHHC11 PBX2 DEPDC1B TBX4 FEZF1 HOXA5 ZNF263 CBFB THAP3 MAEL RUNX1 CREB3L1 SALL4 THAP7 ZNF700 FOXE1 ZNF846 CD36 DMRTA2 MKRN3 ZFHX4 THRA HEYL MBD3 YEATS2 ZNF681 ZNF558 ZNF678 CDX2 BACH2 HMX3 GFI1B POU4F2 SMAD6 ZNF154 ZNF483 ZNF780B ZNF442 ZBTB43 ZNF311 DRAP1 ZNF430 ZC3H18 OLIG3 ZNF17 COPS3 HOXA6 ZSCAN5B ZNF217 SP110 EBF1 DLX2 CRX HOXC6 ZNF317 OTX1 OVOL2 CBLL1 SIX2 SETDB1 FMNL2 SP6 AHCTF1 KLF7 MGA ZNF510 ID3 SOX3 IFI16 ZNF570 SNAPC4 ZNF146 GSX2 VAX2 MYOG SIM1 ZNF717 EP400 MTA3 IRX4 NPAS1 ZNF549 GCM1 TFE3 TRIT1 E4F1 SCAPER NR0B1 TFAP2D FOXO6 HOXB6 ZNF524 UBTF ZNF808 NR2F2 PRB3 THRB ZNF777 PAX6 ZNF3 GBX2 HOXB5 GPR155 AFF4 MIER1 NFRKB DACH1 GTF2IRD2B TRMT1 SMARCC1 NOC4L ZNF585B TWIST1 MLLT1 ZNF629 TBX6 YOD1 SRY PLXNA3 BACH1 DMRT2 ZNF227 PLXNA1 ZNF358 KAT5 ZNF493 ZFP14 SORBS2 ZNF713 E2F6 PPARA PAX9 YY2 ZNF77 SMARCA5 ZNF30 ZC3H7A TCF7L1 SLC22A4 ZMAT5 HOXD3 H1-4 FOSL1 ZNF346 ZFP92 PROX1 PHOX2B OVOL1 USF2 DMRT3 SOX6 SSB MET NFIB GTF2E2 TERF2 ZBTB38 ZNF74 ZNF335 ZNF518B PRDM10 MXD4 ARID2 ADAR CHD1 ASCL1 DMRTA1 RBM5 ZNF608 POGK ZNF256 TEAD1 ZNF568 TGIF2LY ZBTB1 ZNF429 PRR3 ELF5 ZFP36L2 IRF8 SSH3 ZNF696 BOLA1 ZNF100 POU2F3 NR4A1 RERE GATA4 ZNF343 ID1 ZNF76 ZEB1 ZNF721 ZNF281 RBPJ ZNF836 FOXD4L3 CIC PLAGL2 HEY1 ZNF580 ZFP91 TBXT ZNF248 MSGN1 NFKB2 PTF1A ZKSCAN5 LENG9 RCOR1 DMBX1 ZNF596 HSF5 HOXB4 OLIG1 SOHLH1 ZNF843 IRF4 ZNF704 ZNF555 MYBL1 CHD7 ZC3HAV1 ZNF136 RAPGEF5 DHX57 FOS ZNF157 H1-1 ZNF134 ZNF512 CAMTA1 ZNF415 FOXN2 ZNF79 MAFF HOXB2 LHX8 ATF1 RARB ZNF229 LHX5 TBX2 ZNF90 ZNF695 PAX2 ERF MRRF ZNF835 FOXK1 PLEK DPF2 NFATC2 DEPDC1 ZNF655 PLEKHA4 SIX3 PPP1R10 FOXR1 RORC ZNF543 ZNF460 ZNF418 ZNF222 ZNF623 ZNF718 ZNF683 CPXCR1 DVL2 ZNF660 ZNF823 MECP2 ZBTB16 HES6 JUND SOX11 MEF2C ZBED4 NFATC1 KLF3 ZFP36L1 LHX1 MYT1L UNK ZNF653 ZNF486 FOXD4L1 TLX1 ZKSCAN2 SP7 HAND1 FOXH1 SLC30A9 CUX2 RNF166 ZNF275 ZNF432 ZNF805 NHLH2 NFATC4 JAZF1 ZBED2 CEBPB HOXA11 H1-10 ZNF260 CDC5L PRDM13 POU6F2 ZNF277 ATXN7 TBX19 SP8 EGR4 ZNF512B SSH1 ZNF177 TCFL5 ZNF705A ZNF829 SHOX U2AF1 ZFPM1 RBM26 ZNF14 ZNF160 NR2E3 FOXE3 ZNF20 ZNF232 ZNF584 ZNF10 SF3A2 HIVEP1 NCOA2 ZNF804A ZNF705D ZNF557 ZNF597 ZNF677 STAT5B PAX7 MKRN2 MEIS3 SHPRH ZNF569 MLX ZNF841 MYF6 ZNF296 ZNF682 ATF3 RHOXF2B CREB5 ONECUT2 NRF1 ZNF652 ATF4 ZNF266 IKZF4 FOXI1 PITX1 ZBTB34 FERD3L ZNF662 FOXN1 TBX3 TCF7 ZNF414 ZNF575 PRDM6 GCM2 NOTO SCRT2 E2F8 ZNF792 ZNF282 NFYA RLF SATB1 ZNF396 ZNF613 ZBTB46 SMAD3 FOXG1 ZNF257 ZNF354C ZNF598 HOXD9 ZNF675 GATAD2B NCOA1 ZNF449 ZNF22 ZNF772 RC3H2 ZNF485 ZNF155 FOXP3 ZNF211 ESR2 ATF6 AIRE ZNF641 EDF1 ZNF184 CCDC71 ZFP30 GZF1 E2F5 PRDM15 FOXP2 ZC3H13 NFE2L2 NR3C2 SOX9 MAFK INF2 KLF13 AEBP2 ZNF236 ZNF714 ZBTB9 ZNF763 ZFP57 ZNF2 DOT1L ZNF180 ZNF680 KLF16 RAD51 ZSCAN10 ZNF213 ZIC5 CENPT FOXD4L5 ZFP64 PKHD1L1 HMGA2 NFKB1 HOXB1 H1-6 ZBTB24 RBM27 GMEB2 PRRX1 SETBP1 BCL6 ZNF420 ZNF320 HMGB3 BBX TFDP2 HELZ TOE1 EGR2 ZFP42 MAFG ZNF132 PCSK6 NFIC ZNF362 ZNF496 RIOK2 WIZ DLX6 ZNF503 ZNF124 MAFB ZNF703 RGS9 ZNF251 MYF5 H1-3 ZNF566 TEAD3 ZSCAN16 THAP10 ZNF837 ZNF551 CEBPG HIC1 IRX1 DBP ZC3H10 ZNF28 SIX6 ALX3 NRK FOXC1 TOX HLF ZNF182 PRB4 ZC3H3 ZNF546 ZNF610 CREBL2 ZBTB40 CTCFL ZNF467 HMGB1 SMAD7 ZNF766 MKRN1 FOXQ1 SIM2 ZNF428 HOXA2 ZFY LMX1A IRF1 EZH1 EHF FARSA ZNF410 TBR1 KLF15 PSMD12 VENTX FEZF2 TEAD4 SF3A3 TRAFD1 ZNF502 CREBZF ZNF620 ZNF782 ARNT2 NR2E1 YEATS4 ZMAT3 CUL5 TAX1BP1 SMAD5 BATF3 ZNF98 ZNF776 RBM20 SOX5 DUXA ZNF470 SREBF1 OTOP3 DEPDC7 ZNF691 ZNF484 CDX4 FOXD3 ZNF200 ZNF135 UNKL ZNF479 CEBPA ZNF326 LHX6 JUNB ZNF350 ZNF780A VSX2 ZNF329 ZNF784 PROP1 FOXC2 MRPL28 ZBTB7C ZNF395 ZNFX1 DPF3 TCF21 ZNF416 DR1 THAP5 ZNF143 COPS4 SOX12 ZNF831 PLXNA4 SPIC PCGF6 BMAL1 THAP2 POLE3 MEIS1 NPAS4 TLX3 VDR ID2 SETDB2 WNT8B LHX3 CBLL2 WDHD1 ZNF667 ZNF23 EGR3 IKZF1 ELF2 PLAGL1 DLX1 ZUP1 RARG MBD1 TRIM3 ZNF593 SP5 ZNF233 ZNF594 ZNF676 GTF2F2 PRDM7 ZNF747 ZSCAN2 CUL4B RFX3 HIVEP2 ZNF532 ZBTB41 HIC2 RORB ZSCAN4 SP2 PHF21A XPA ZNF506 IRX5 MYOD1 HMX1 ZNF497 GLI2

Column: 13045_2024_1610_MOESM9_ESM.xls-Mouse_Gene_Atlas_peaks_lost-Genes
Genes (10): SSBP2 IGF2BP3 MAP4K4 HMGN1 HOXA3 KLHL35 RNF220 NKX2-3 KCNA3 SOX4

Column: 13045_2024_1610_MOESM9_ESM.xls-Reactome_2022_peaks_lost-Genes
Genes (7): RNF220 SOX4 HMGN1 HPGD IGF2BP3 MAP4K4 KCNA3

Column: 13045_2024_1610_MOESM9_ESM.xls-TF-Gene_Co-occur_peaks_lost-Term
Genes (1182): PBRM1 ZFP82 ZNF620 ZNF415 PLXND1 PBX4 ZNF155 HHEX ZFP36L1 HP1BP3 GABPB1 FEZF1 RAPGEF3 FOXF2 MNT MBD1 ZKSCAN2 THAP2 KLF6 ZNF548 ZNF618 ZNF587 SLC2A4RG ZBTB9 PITX1 TUT7 ZNF432 ZNF212 ZNF609 ZNF577 NR2C1 ASCL4 ARX ZNF775 ZNF438 HNF1B ZNF223 DVL3 FOXB2 BAZ2B PRDM2 MXD4 ZNF783 HOXA6 KRABD5 STAT5B HES7 ARID3A HOXD4 NR1I2 GATAD1 WT1 NKRF SCAPER SRY ZBTB40 ZNF365 SOX10 IKZF4 SALL3 ZNF521 PRDM8 LBX1 BACH1 HMGA2 BBX AFF1 TBX4 ZNF547 ZKSCAN5 ZC3H14 ZNF528 ZNF48 POU3F2 PATZ1 POU6F2 NEUROD4 IRX6 PAX4 ZNF584 RARA TSC22D4 LARP7 ZDHHC11 PLAGL2 ZC3H10 OVOL2 SIX6 ALX1 ZNF10 OTX2 MITF ZNF396 FOXI2 GATA4 POU4F1 ZNF76 JUN IKZF3 SHOX2 ZNF500 HOXB8 GMEB2 ZNF564 BACH2 ESX1 TFAP2B TCF7 IRX5 ATF6 RNF125 TEAD3 ZNF253 ZNF677 KAT5 NHLH1 MLXIP MIER2 HOXD13 ZNF550 MAFK TRPS1 U2AF1 VEZF1 DBP ADNP2 ZNF219 ZNF517 ID4 SIX1 HOXA5 FOXQ1 SOX21 SNAI2 LHX1 NR0B1 FOXH1 ZNF440 ZNF114 DMBX1 ZFHX4 ZNF660 RNF138 ESR1 EHF GLI3 BRD9 ZNF667 PHF20 ZNF300 ZNF17 ZNF718 ZNF569 TAL2 SMAD4 NFKB1 ETS2 ZNF345 RBM26 KLF10 HOXA13 GBX1 SMAD7 SMARCC1 PRDM1 TBX5 EZH2 PRB3 ELF5 SIM2 TFCP2 MAFG GTF2IRD2 SPIC FOXO6 PROX1 ZNF181 FOXA1 YY2 PRR3 ATOH1 MEOX1 NOBOX NCOR2 KLF4 ZNF319 PRDM12 ZNF768 ZNF713 MSX2 ZNF790 ZNF143 GBX2 ZBTB7A EN1 SALL4 HOXC6 DVL2 NFATC1 GCM1 ZBTB22 SLC39A10 ZNF200 HMX2 THAP5 ALX4 HOXD10 NR4A1 ZNF561 MXI1 GATA6 MKRN1 ATF2 PAX6 ATF5 ZMAT1 FOXO4 ZNF791 ZNF43 ZNF497 TFE3 ISL1 FOXN3 ZNF513 MAFB PDX1 ZNF202 TRIT1 ZNF329 ZNF555 SREBF1 ZNF264 HNF4A ZNF117 PHOX2B PRDM7 EXOC2 ZNF165 TFCP2L1 FOXJ3 HES2 RCOR2 BCL6B RUNX1 ZNF665 BNC2 SMARCE1 ZFP64 TIPARP HEY2 HOXC9 LENG9 MACF1 ELK4 ZNF461 REPIN1 ZNF443 ZBTB6 GSX2 ZNF85 HOXD11 ZBTB1 PRDM5 ZNF839 IRX1 ZNF83 CBFB ZNF682 RPA4 THRB ZBTB43 CEBPA PRR12 ZNF496 ZNF628 THAP8 ZNF786 PROX2 ZNF649 ZNF80 YBX1 DPRX MKRN2 HOXC12 NEUROD1 RORA DMTF1 EVX2 ZIC2 ZNF468 ZNF512 ZNF174 EN2 CHD7 OTX1 HEY1 HMG20A ZNF79 ZNF518B ZNF226 EMX1 PKNOX2 HOXB13 REST RFX3 ZNF280A UBP1 RGS9 NR1D2 ZNF45 RFX4 IRF6 PITX3 NEUROG2 ZNF709 FOXP4 NUP42 SMAD2 TIGD7 FOXJ2 ZBTB10 ZNF20 PRDM15 ZNF662 NHLH2 ZNF318 MYC ZBTB33 GLIS3 ZNF335 ZNF782 RAPGEF5 GTF2IRD2B NR2F2 FIZ1 ERF LEF1 HOXD12 ZNF92 BARX2 ZNF19 PLXNB1 ZNF764 RCOR3 CIZ1 TBX15 LHX8 TIGD4 ZHX3 TCF21 ZNF134 INSM2 HOXC8 HOXA9 ZNF91 HOXB3 ZNF277 ZNF486 ZNF184 ZNF613 RUNX2 HOMEZ VSX2 TEAD2 ZDHHC19 GTF2E2 ZNF71 ZNF358 ZFP90 KLF13 ZNF398 HIVEP2 ZNF84 ZFP2 PBX2 NFKB2 ZNF780B TCF12 ZNF135 PRB4 GRHL2 ZFP14 NCOA1 TGIF2LX ZNF776 ZNF608 ZBTB4 ZNF674 NRF1 NFE2L2 ZNF846 ARGFX TERF2 EVX1 GON4L HOXA2 ZNF638 ZNF536 ETV2 TSHZ3 SETBP1 EDF1 SIX5 SATB1 ZNF668 ZNF3 DLX6 DZIP1 ZNF566 ARNT2 HES6 FOXA3 PHOX2A ZNF140 AHR GMEB1 ZNF8 FOXK2 GLIS2 ZNF362 ONECUT3 ZNF821 LHX5 ZNF658 ZNF439 GATA1 ZNF107 USF1 CREM HOXA1 ESRRG FOXO1 LCORL TBX18 ZNF646 ZNF235 DDIT3 MTA1 SOX6 SIX2 ZNF77 DBX2 KLF8 CPSF4 ZNF823 HOPX MAFF HOXC13 OLIG3 SREBF2 SP5 ZFP57 FOXC1 ZNF30 RFX5 RNASE2 ZNF124 NR3C1 CREB3L2 ZFHX3 PLXNA3 ID2 ZNF433 CD36 ELF2 ZNF346 TSHZ1 ZNF70 OVOL1 ZNF274 ZC3H7B XBP1 IKZF5 ZNF69 EP400 CDX4 ZNF671 TIGD2 ZXDB ETV3L ZNF611 KLF9 ZNF268 FOXO3 TGIF1 PRDM14 VENTX HMBOX1 ETS1 ZNF75D ZBTB20 GTF2H2 LHX3 ZNF154 ZNF784 BCL11B ZBED4 MEIS2 KLF2 SIM1 BARHL1 CREB3L1 ZNF792 NFIL3 FOS TFAP2C ATF1 HES4 EMX2 RERE LHX9 VPS72 ZFPM2 ZNF552 KCMF1 RARG FOXD4L6 NFE2L1 TCF7L2 ATOH8 ZNF302 ZNF670 DMRTB1 SOX17 NEUROG3 ZNF138 DMRTA2 ZKSCAN1 ZNF624 LHX6 GLI1 ZNF331 GSC POU3F4 LHX2 GATA5 SORBS2 ZNF391 ZNF354B ZFP41 MTA3 PPARD DEPDC4 FOXK1 ZBTB17 CDX2 EBF4 SIX3 ZNF699 PLXNB2 MST1R RBM20 LCOR POU4F2 NR1D1 RXRA NFYA MLLT3 FOXP2 ZSCAN22 MEF2A SKIL ZNF33B FOXF1 HELT IKZF2 HNF4G ZNF426 ZNF382 RARB PAX8 HOXB9 CUL4B ZNF518A POLE4 OLIG2 TCFL5 FAM171B ZBTB37 FOSB ZNF676 SNAI1 ZNF705A ZNF251 PRDM13 ZNF573 VAX2 ZNF747 ESRRB PITX2 ZNF740 DMAP1 MEIS3 ZNF540 MEIS1 ZNF34 ZNF799 ZNF25 SMAD6 ZNF417 FOXL1 ZBTB35 STAT5A ZNF239 LHX4 ZFHX2 ZNF311 ZNF554 MKRN3 CUX2 HSF4 ZNF697 ARID5B DPF1 ZBTB45 MZF1 ZNF565 RBM6 CUX1 ZNF576 ZNF710 SMAD1 TFDP2 AFF4 ZIC1 SOX13 LMX1A ZNF263 ZGPAT ZNF333 CRX AIRE ZNF688 ZNF567 ZNF211 ZNF266 RBPJ DLX2 ZC3H13 ZFP30 HLX DMRT2 MYOD1 NEUROG1 EOMES SP1 ZNF451 TOX PKHD1L1 DMRT3 DVL1 TBXT MINK1 ZSCAN23 RFX1 TERF1 ZNF462 HES5 ZFP91 NFATC3 BCL6 ZNF287 ZFPM1 AKAP8 SIX4 HMGB1 FOXD3 HOXB6 ZNF12 FOXE3 YY1 ETV6 ZNF557 TBX6 ZNF772 ZNF75A DOT1L HMX3 ZNF436 ZNF831 RAX NCOA3 SMAD3 NR2E1 ZNF512B FGD1 POU2F1 THRA ZNF337 TBX20 MLX ZIC5 INF2 TOX4 SMAD5 MGA DUSP12 ID1 HLF ZXDC MBD4 DLX3 ZNF292 HIVEP1 GTF2F1 ZNF160 SCML4 MNX1 POU3F3 LMX1B DRGX TSC22D3 PHB2 DHX57 POU6F1 ATMIN TBX19 ZNF284 POGK ZBTB26 ZNF568 ZKSCAN3 SP4 HMX1 HAND2 GTF3A GFI1B DMRTA1 ZFYVE26 H1-10 PBX1 ZNF655 ZIC4 FOXP1 STAT3 ZNF354A AHDC1 ZBTB5 DACH1 ZBTB34 TSC22D2 MSX1 ZNF428 POGZ JAZF1 ZNF250 FOXA2 NR0B2 TLX3 ZBED3 NFATC2 RAG1 ZNF445 FOXL2 ZNF529 ZNF227 ZNF516 RAX2 CARHSP1 BARX1 DLX5 IRX3 ZNF334 BCL11A REL SP8 UBR4 ZNF234 KIAA1549 SP3 ID3 ZNF652 ZNF589 ZNF771 HOXA10 ZBTB39 NFIC ANKZF1 TCF4 MBD2 PLXNA1 TOX3 HOXA11 NEUROD2 KLF5 ZNF580 LARP4 MEF2C ZNF675 KLF7 ZIK1 ZNF233 TCF3 ZNF195 FOXC2 GSX1 HDX FOXJ1 TCF25 PRDM16 HOXC11 DBX1 ALX3 SATB2 ZNF625 HIF1A YOD1 HOXC5 ZNF423 HSF5 ZSCAN20 ZNF416 ZNF286A ZNF579 VAX1 ZNF222 ZNF256 TCF20 ZNF254 GCM2 ZBTB16 SOX18 ZNF304 MBNL2 PCSK6 E2F6 ONECUT1 HSF2 ZNF146 PAX7 ZNF714 JRKL ZNF544 ARNT UNK MAZ NFRKB FOXN1 CBX2 SRCAP HOXB4 ASCL1 RFX2 GATAD2A LBX2 KIN HBP1 ZNF629 ZNF506 HOXB7 AKAP8L EGR1 ZNF562 NR4A2 POU5F1 NFATC4 ZNF229 ZNF467 NFE2L3 ZSCAN4 KLF11 SNAPC4 HOXB5 MXD3 ZNF532 ZNF692 FEZF2 ZNF418 HOXA7 ZFP42 RFXANK DEPDC7 THAP11 ZFP1 CEBPB CCDC71 ZNF763 INSM1 ZNF93 AEBP2 RORC HES1 ZNF827 ZSCAN16 ZNF491 HOXA4 TOX2 ETV1 ZNF571 EGR3 ZNF157 HAND1 ZNF232 PLAG1 ZNF837 TGIF2 ZBTB2 PGR ARID2 ZSCAN18 ZNF217 EZH1 SMARCC2 NFAT5 ZNF22 TLX1 ZNF599 ZNF205 PAX3 DLX1 ZNF793 ZNF480 FOXI1 TEAD1 SALL2 TBX3 ZNF689 GPATCH8 ZNF581 FMNL2 DUXA NR3C2 ZNF248 CHD6 ZNF431 ZBTB3 RFX6 ZNF260 OTP SMARCA1 BMAL1 SALL1 ZEB2 ZNF502 ZEB1 TP53 E2F5 SOX5 TCEAL8 ZNF606 CREB3L3 ATOH7 BARHL2 HOXC10 ZBTB12 TP63 ZNF600 ZNF26 PHF21A ZNF711 TFAP2A GATA3 SOX12 GSC2 ZNF749 TAL1 ZNF460 ZSCAN2 KLF3 ZC3H4 FOSL2 SOX15 ZKSCAN4 ELK3 HOXD8 LGR4 POLE3 EGR2 ZNF558 ZNF281 ZNF136 ZNF704 ETV3 CAMTA1 SCRT2 MEF2D RELB CIC AFF3 ONECUT2 ZNF672 FOXD4L1 SOX3 MIXL1 HMG20B AHCTF1 ZXDA ADNP ZNF572 ZNF354C ZNF282 RHOXF2 CREB5 ZNF324 SPDEF FOXD2 JDP2 CEBPG TEAD4 MESP1 SOX1 ETV4 HOXD3 PAX9 JUNB ELF3 DEK ZNF836 NR2F6 VDR DNAJC1 TSHZ2 ZNF214 NFIA TIGD6 ZNF7 PAX2 ZBTB38 ZNF616 NCOA2 SOX11 JUND PPARG TRERF1 FOXD4L3 BMP2 RREB1 ZNF280D BSX ZNF182 LIN28B NPAS2 ETV5 NR2E3 TBR1 ZNF586 GZF1 ZNF74 CREB3L4 ZNF213 GLI2 HELZ UNCX MYB DMRT1 SOX7 PLAGL1 ZNF32 NFIX ZBED1 ZNF875 ZNF257 NRL ZNF366 ZNF703 TFAP2E CREBZF ZNF627 KLF14 ZNF276 TBX2 ZNF133 ZFY CREBL2 ZNF189 ZNF425 ZNF696 ISL2 KLF12 ZNF610 HOXB2 ZNF419 ZFP36L2 SHOX TCF7L1 PKNOX1 SRF CHD2 GATA2 ZNF578 TSC22D1 ZNF503 EBF3 ZNF280B ZSCAN21 ZBTB46 DEAF1 ZNF207 ZNF623 NR1H4 ZNF706 POU3F1 ISX TEF ZNF35 ZC3H6 E2F3 EBF1 PRDM6 PAWR NFYB ZNF493 HOXB1 NR2F1 TBX1 HOXD9 THAP9 NFIB ZNF18 MAF MYT1 USF2 TFAP4 HMGB3 ZNF691 TFAP2D ESRRA NR6A1 ZHX2 SOHLH2 ZNF395 VSX1 ESR2 TWIST1 NR5A2 CREB1 PAX5 PAX1 CBLL1 YEATS2 HOXD1 ZC3H7A ZNF2 ZNF320 THAP1 DPF3 FOXB1 ZNF664 ZNF44 ZNF738 ZFP62 ZFP37 ZNF615 ZNF14 ZNF394 NPAS3 ZNF471 ZIC3 ZNF121 ERG ZBTB25 FLI1 IRX2 FOXD4 ZNF449 ZMAT3 ZNF175 CASZ1 ZNF350 FOXG1 ASCL2 DLX4 PBX3 CDX1 HIC2 SSH1 MYCN ZSCAN29 ZNF594 HOXC4 NCOR1 SOX9 ZSCAN12 ZNF24 HOXA3 H1-0 SOX2 ZNF681 SOX14 ZNF177 SOX8 TLX2

Column: 13045_2024_1610_MOESM9_ESM.xls-Tabula_Muris_peaks_lost-Genes
Genes (6): KCNA3 SOX4 HPGD HMGN1 MEIS1 ERG

Column: 13045_2024_1610_MOESM9_ESM.xls-Pangalo_peaks_lost-Genes
Genes (7): NKX2-3 IGF2BP3 RNF220 HPGD KCNA3 MEIS1 ERG
